Paper: PMC3300004
Gene lists read by software from the paper's tables and supplementary files (Rummagene). Names were converted to human gene symbols, whatever the organism studied; row order is not kept.

Column: supp_gkr1252_nar-01702-n-2011-File009.xlsx-A-Table_S2_A_PWM_members_for_each_query_TF_in_PWM_cluster_type_1; supp_gkr1252_nar-01702-n-2011-File009.xlsx-B-Table_S2_B_PWM_members_for_each_query_TF_in_PWM_cluster_type_2; supp_gkr1252_nar-01702-n-2011-File010.xlsx-Z-score_in_Figures-Table_S3_Z-score_for_each_TF_in_figure_5_6_and_S5_of_this_study; supp_gkr1252_nar-01702-n-2011-File008.xlsx-A-Unnamed_2
Caption: Supplementary Data
Genes (368): ATF3, TCF7, FOXJ1, CUX1, ASCL2, ELF4, SRF, NFYA, MITF, PPARG, FOXH1, GTF2I, PBX1, XBP1, FOXO3B, NR2F1, PRRX2, NHLH1, CEBPB, SMAD6, PATZ1, SOX15, PRDM1, MAFF, VSX2, STAT5B, SOX12, ATF1, NFE2, TCF7L2, RARG, RUNX3, CRX, FOXP3, PITX2, MAFB, CREM, HOXA5, SOX21, RARA, MYCN, SRY, IRF5, ATF2, TBX5, STAT3, FOXJ2, ETV4, NR1H4, LEF1, GATA1, RXRA, PGR, NKX2-5, SPIB, MEIS1, ATF6, NFE2L1, EGR3, BACH1, SOX18, TFAP2B, HSF1, NFYC, TEAD1, LHX3, AHRR, MXD4, ESRRA, CEBPE, MAZ, ZNF384, NR1I2, MYOD1, SOX9, HIC1, GFI1B, FOXM1, MYOG, SREBF1, KLF12, THRA, SOX13, IRF8, HOXA9, NFATC2, RAX, NFKB2, ELK3, ONECUT1, HMGA2, E2F5, GCM1, TFAP4, CDC5L, GTF2A2, POU2F2, RORA, CEBPD, MAF, EBF1, POU3F2, PAX8, NKX6-2, PBX3, FOXQ1, FOXF1, SREBF2, SMAD4, MYBL2, IRF9, STAT4, HOXA3, HLF, MEF2A, TP53, ELK1, HMX3, NKX6-1, E2F4, ATF7, IKZF1, FOSB, DDIT3, POU3F3, ELF1, SOX3, STAT6, GZF1, SP1, MTF1, RFX2, NR1H3, TBP, E2F1, SPI1, ABCD4, SP2, MAFK, GATA5, IRF3, SMAD9, HNF1A, GTF2A1, TAL2, EP300, GATA2, SMAD3, FOSL2, IRF6, IRF1, GABPB1, ITGAL, AGER, CEBPG, RREB1, SOX11, TCF12, AP2B1, USF2, KIF22, PAX3, MSX1, RUNX1, IRF2, POU2F1, CDX1, NRF1, ARNT, EN1, REL, TLX2, EGR4, HOXA4, IRF4, ELF2, TCF3, GLI2, NKX3-1, TFDP1, ERF, TEF, MEF2D, IRF7, POU3F1, ERG, MECOM, LMO2, SOX8, EBF2, CEBPA, IKZF2, ZIC3, RFX1, MXI1, SMAD1, TEAD2, FOXA3, PAX6, ZBTB18, ETS2, INPP5A, TP73, ZNF423, FOXE1, FOXL1, FOSL1, ZIC1, AR, TFEB, PAX5, TFAP2C, DBP, HNF1B, SOX4, ASCL1, ONECUT2, RFXAP, TP63, POU6F1, AHR, HIF1A, SMAD7, RFXANK, NKX2-2, TFAP2A, FOXD3, FOXN2, SMAD2, PAX4, HSF2, FOXC2, E2F7, HNF4A, NFE2L3, ZNF148, TFE3, POU4F1, CBFB, ARID5B, ARNT2, TBXT, FOXC1, FOS, ETV6, E2F3, ETS1, ZBTB6, MAX, ETFA, ZBTB16, JUN, ZIC2, MYB, JUND, RARB, ALX1, FOXD1, NFKB1, NR6A1, CDX2, FOXO1, JUNB, MYF6, NFYB, ELK4, FOXN1, BHLHE41, GABPA, PAX2, POU2F3, SP4, MXD1, SOX6, FOXA1, MXD3, NR2F2, TAL1, STAT1, TFEC, GLI1, TOPORS, NFATC4, HMGA1, TFCP2, MEF2C, FOXP1, STAT5A, EGR1, ZBTB14, GATA3, AIRE, NFATC1, EGR2, POU2AF1, FOXK2, ATF5, MYF5, GCM2, SOX14, NFATC3, NR1I3, BHLHE40, ESR2, NR1H2, YY1, SOX5, NFIC, HAND2, FOXF2, ALX4, ZEB1, CREB1, GLI3, POLR2F, TGIF1, RXRB, FLI1, TCF4, RFX5, PPARA, ETV7, THRB, MYC, USF1, BPTF, SP3, SPZ1, FOXI1, POU5F1, POU5F1B, RFX4, NR5A1, FOXO3, NFIA, RELA, GFI1, PDX1, HES1, POU1F1, GLIS1, RXRG, MDFI, FOXA2, MZF1, ATF4, EBF3, RFX3, FOXO4, GATA6, RUNX2, E2F2, ESR1, NR3C1, MAFG, NFIL3, NKX2-1, REST, NFE2L2, STAT2, HAND1, PAX1, BACH2, VDR, SMAD5, HNF4G, SOX2, GATA4

Column: supp_gkr1252_nar-01702-n-2011-File009.xlsx-C-Table_S2_C_PWM_members_for_each_query_TF_in_PWM_cluster_type_3
Caption: Supplementary Data
Genes (232): ATF4, STAT1, ERF, SMAD5, BHLHE41, HNF1A, POU2F2, MEF2C, ERG, SOX5, SOX12, FOXH1, TCF3, MYF6, NR3C1, SOX2, GABPB1, ASCL1, FOXJ1, POU3F3, NKX2-5, POU3F2, ELK4, HNF4A, TFCP2, PAX8, FOXN2, NR1H3, MYCN, NFATC2, SRY, XBP1, CREB1, GATA2, E2F4, NR2F1, MYF5, FOSB, CREM, MYC, CDX2, FOXE1, POU4F1, MEIS1, NFE2L1, TAL1, NFIA, USF1, USF2, PPARG, HSF1, ETV7, FOXA3, TFEB, RXRB, TFEC, PAX4, CEBPD, PGR, TFAP4, SOX15, STAT2, FOXA1, CEBPA, BHLHE40, SMAD3, CUX1, LEF1, IRF7, ZEB1, NFATC3, ATF3, IRF5, PAX2, TFDP1, SMAD4, EGR3, ETS1, IRF2, IKZF1, FOXK2, REST, EGR1, FOSL1, TP53, NFE2, MDFI, ETV4, NFE2L2, TCF4, POU5F1, MYOD1, SOX6, RARB, STAT4, POU5F1B, SPI1, TFAP2C, MITF, FOXO4, E2F7, SP3, SMAD2, FOXM1, MAX, JUN, MYOG, SOX4, ATF2, FOXJ2, SOX21, IRF3, SOX13, ARNT, POU2F1, ELK1, E2F3, TCF12, NR1I3, MEF2A, NFATC1, RXRA, SP4, RORA, AHRR, SMAD7, EGR2, SOX14, PAX6, IRF8, ATF1, MEF2D, STAT5A, ELF1, STAT3, TFAP2B, PBX1, POU2F3, ELF2, SMAD9, IRF9, FOS, PAX3, SMAD1, SOX8, STAT6, NR1H2, JUNB, NFKB2, FOXF1, RARG, NR2F2, FOXD3, AR, HNF4G, FOXF2, HNF1B, SOX18, TBX5, ATF6, ATF5, BACH2, GFI1B, FOXO3, NFKB1, E2F1, ETS2, RUNX2, AP2B1, RUNX3, SOX11, TCF7, POU3F1, RUNX1, GABPA, MECOM, CBFB, SOX9, ATF7, NFYC, ESR1, TFE3, GATA1, FOXO1, PBX3, NR1H4, EGR4, IRF6, SREBF2, IRF4, ASCL2, CEBPB, SMAD6, FOXA2, RFX1, POLR2F, FOXO3B, AGER, VDR, TBP, IRF1, PAX5, SRF, SP1, JUND, PDX1, NFYA, GATA3, SP2, NR1I2, ESR2, NFYB, RELA, AHR, STAT5B, GFI1, POU2AF1, NFIC, FLI1, HIF1A, SREBF1, SOX3, HAND1, E2F2, E2F5, HOXA9, ARNT2, BACH1, TFAP2A, PPARA, FOXC2, NFATC4

Column: supp_gkr1252_nar-01702-n-2011-File009.xlsx-D-Unnamed_7
Caption: Supplementary Data
Genes (26): FOXA2, NFKB1, SREBF1, SREBF2, TFAP2C, NFYB, TFAP2A, NFYA, STAT1, JUND, STAT2, GATA2, GATA1, FOS, SOX2, SRF, SMAD1, POU5F1, MYC, MYCN, E2F4, JUN, MAX, STAT3, E2F1, NFE2

Column: supp_gkr1252_nar-01702-n-2011-File008.xlsx-B-Unnamed_4
Caption: Supplementary Data
Genes (86): HIC1, EP300, TEF, HOXA5, HOXA3, NFIL3, ZBTB16, ZBTB18, HSF2, TFCP2, TEAD1, NR5A1, TFAP4, TBX5, ZBTB6, XBP1, FOXL1, POU6F1, ZNF384, REST, PRRX2, ZIC2, TBP, IKZF1, FOXC1, TCF7L2, PDX1, ALX4, FOXI1, FOXQ1, KLF12, TLX2, FOXD1, ZNF148, ZBTB14, HSF1, TOPORS, ZIC3, FOXP3, NKX3-1, HES1, AR, REL, ZIC1, BPTF, IKZF2, MTF1, TGIF1, TBXT, LHX3, SRF, GTF2I, YY1, GZF1, DBP, AIRE, PRDM1, NKX2-2, RREB1, ALX1, FOXN1, PATZ1, EN1, NKX6-1, LMO2, MZF1, MECOM, POU1F1, HMX3, FOXP1, RORA, HLF, NRF1, CUX1, ZEB1, ITGAL, ZNF423, ESRRA, CDC5L, NKX2-1, MSX1, NKX2-5, HOXA4, PITX2, SPZ1, NR6A1

Column: supp_gkr1252_nar-01702-n-2011-File008.xlsx-C-Table_S1_C_TF-TF_interaction_linkage_used_in_this_study
Caption: Supplementary Data
Genes (176): MSX1, MXD1, FOSL2, SMAD1, TFEC, AHR, HSF1, SMAD3, FOS, RORA, HNF4A, TBP, ESRRA, RUNX1, ATF2, NFKB1, GTF2I, STAT4, EP300, E2F2, AR, RUNX2, MYOD1, PAX5, ESR1, ERG, STAT6, STAT5A, SREBF1, REL, MYOG, TCF3, PAX3, ATF6, SPIB, RXRA, BACH1, RFX4, NFYA, MEF2A, IRF7, E2F1, NFE2, SPI1, ETS1, CEBPB, TFE3, LMO2, ELK4, HOXA9, GABPA, HIC1, MAFK, PAX6, POU3F2, ASCL1, PPARA, TP53, TP63, MYCN, PGR, CREM, PITX2, ATF4, IRF8, MXI1, RARB, POU2F1, NR1H2, MAF, IRF3, TFCP2, RXRG, VDR, NR6A1, CDX2, STAT1, JUNB, CEBPG, RARG, RFXAP, MYBL2, XBP1, FOSB, NFE2L2, ATF3, NR2F1, TCF12, RARA, ITGAL, SRF, ZBTB16, RELA, RUNX3, MEF2D, MECOM, CBFB, TP73, CEBPE, E2F4, HAND1, STAT3, RXRB, TCF4, ESR2, HNF1A, ATF1, TAL2, MAFF, USF2, PDX1, CEBPA, EBF1, HIF1A, RFX1, IRF5, SMAD4, SMAD2, ETV6, MYF6, SMAD6, E2F7, STAT2, NFKB2, BHLHE40, MEF2C, NHLH1, CEBPD, RFX2, HAND2, SOX5, IKZF2, JUN, THRB, ARNT2, ARNT, MAFB, SP3, USF1, SOX6, MAFG, NR3C1, TOPORS, POU2F2, HES1, ELK1, TFEB, SOX13, MAX, MITF, NFIL3, SMAD9, NFATC2, MDFI, RFX5, E2F5, POU2AF1, TAL1, AIRE, RFX3, MZF1, NR1I2, TEAD1, SP1, CREB1, SREBF2, NFYB, STAT5B, ETS2, PPARG, GTF2A1, MYF5, SMAD7, NFE2L1, FOXP1, E2F3

Column: supp_gkr1252_nar-01702-n-2011-File008.xlsx-C-Unnamed_1
Caption: Supplementary Data
Genes (183): NR2F1, HAND1, SPI1, MXI1, RXRA, SREBF1, DDIT3, ATF7, FOXP1, GTF2I, ATF3, TCF3, SOX6, TEAD1, PAX6, MYC, RORA, NR3C1, NFE2L2, LMO2, SOX13, IKZF2, PAX3, SMAD4, MAX, MECOM, NFYC, SMAD2, SRF, TFEC, IRF2, ZBTB16, NFE2L3, TP73, JUND, RFXAP, MYCN, MYOD1, FOSL1, NFKB2, SREBF2, HAND2, POU3F2, PDX1, PAX5, ESRRA, ETS1, TFEB, RARA, MXD3, MAFG, IRF5, MAFB, ARNT2, IRF3, MYOG, CEBPD, PPARG, MEF2C, LEF1, NR6A1, ESR1, BACH1, PGR, STAT2, BHLHE40, HNF1B, SMAD6, MYF5, THRB, NR1H2, RFX2, NFE2L1, AIRE, FOS, NR1H4, MXD4, NFKB1, ATF4, ELK4, ATF1, FLI1, CEBPG, IRF7, TBP, STAT5B, ETV6, STAT5A, THRA, E2F4, HNF4A, ERG, SPIB, NFATC2, JUNB, NFYB, HSF1, TOPORS, MSX1, XBP1, CREB1, NR1I2, SMAD1, RXRG, ITGAL, RELA, STAT4, ASCL1, SMAD9, CDX2, RFX3, CEBPA, ATF2, TCF12, POU2F1, MEF2D, JUN, TCF4, AR, BACH2, CEBPB, E2F7, ATF6, RFXANK, ARNT, NFYA, MDFI, MXD1, RXRB, ETS2, PITX2, STAT6, PPARA, HNF1A, GABPB1, STAT1, SMAD5, BHLHE41, STAT3, SMAD3, MAFK, HIF1A, CREM, MEIS1, IRF8, MAFF, TFE3, E2F2, USF1, MAF, RFX4, IRF1, NFE2, EBF1, MYBL2, NR1I3, MZF1, ESR2, VDR, EP300, TP53, REL, E2F1, MEF2A, USF2, AHRR, CEBPE, POU2F2, SP1, NR1H3, SP3, CBFB, TFDP1, HES1, AHR, HIC1, SOX5, NFIL3, SP4, TP63, GTF2A2, SMAD7, TFCP2

Column: supp_gkr1252_nar-01702-n-2011-File008.xlsx-D-Table_S1_D_Comparison_table_between_TF-TF_interaction_linkages_and_protein-protein_interactions_from_the_Mammalian_Two-Hybrid_Assay
Caption: Supplementary Data
Genes (923): HOXA13, NIFK, SIX3, HOXB4, IRF5, ELK1, FHL2, CHD4, MYC, HOXD3, SRY, HTT, RUNX2, FOXP4, TCEA1, DEAF1, RBPJ, XRCC6, H2BC11, MXI1, ZRANB2, ATF2, INSM2, XRCC3, ZNF7, BTG1, RFX5, NFATC2, LDB1, NFYC, DMRT1, ESR1, HMGB2, SRSF3, NFYB, NFE2, CNOT4, ZNF165, GTF2I, SF1, SSB, HIVEP1, SP140, NHLH2, RBBP4, SRSF2, KAT2B, IKZF2, ZBTB5, DEDD, CREB3L1, PPARD, MAML1, EYA2, SCMH1, TCF20, NFAT5, HOXB8, PLAGL1, GCM1, DAB2, TCF19, HOXA1, NSD1, PER2, SIRT1, POU3F2, TBX20, RELB, PTMA, MYOG, CREB5, SKI, GATA6, CDX2, IFI16, SREBF2, NDN, XPC, MRTFA, ETV6, ILF3, POLR1C, KCNIP3, PPARGC1B, NR5A1, HOXD13, MEIS2, NFKB2, SMARCA2, HOXD4, EBF1, MZF1, CBX3, MEOX2, GFI1, PQBP1, C1D, SPI1, SUB1, SMARCB1, SP4, LMO3, IKZF1, POU2AF1, HOXC4, HHEX, MXD4, TLE1, NFKBIA, TRIP4, RFC1, NR2F1, HOXA2, TBP, TP63, POLR2G, NELFE, CREB1, ELK3, LZTR1, NAB1, SIRT2, LMO2, ZBTB33, ZSCAN9, NME2, HOXB2, ELL2, CEBPA, ELK4, NKX3-1, SATB1, PAX9, ZBTB32, H1-4, RELA, TOPORS, POU2F1, SNAPC5, ZNF148, PPARG, SMARCA4, PAX7, HNRNPUL1, NR2F6, POU1F1, PIAS1, HOXC8, NFYA, E2F1, AIRE, POLR1B, MAX, PRICKLE3, ERG, FLI1, ZFHX3, JADE2, TADA3, SERTAD1, ZMYM2, CLOCK, KAT5, TRIM32, TAF7, MEF2C, GMEB1, CBFA2T3, EGR1, TSC22D1, ETV1, ZNF250, CREBZF, ASCL3, NPM1, BPTF, RUNX1T1, DUX4, PAWR, RNF19A, FOXA3, MNDA, ZBTB6, MED26, SMAD7, KLF6, SSBP3, NFE2L1, PGR, NR2C1, MED6, TCEA2, RAD51, FOXO3, TAF9, TEAD1, MYF5, CITED1, IRF8, SNRPD1, EMX1, EED, HDAC2, POU3F3, ASCL1, MED7, NFIL3, SRSF6, ATF7IP, ARNT2, SRF, HSF4, POLR1A, MEN1, EYA3, CDX4, NFKB1, ZNF76, TSG101, TAF1A, ESRRG, PPARA, NR3C1, NFE2L2, EHMT1, ZNF354A, CEBPD, HOXA10, MED21, ELF2, IRF6, IRF2, ARID3A, DLX1, CTNNB1, POLR3A, CUX1, GRHL1, GTF2E1, ZNF74, NANOG, EPAS1, OLIG2, HEY2, ZNF471, TCF12, CNOT8, JUND, HOXC13, HCLS1, SP1, SERTAD2, TBX3, ZNF202, TARBP2, SMARCA5, ATF6, RXRB, IRF7, NR2F2, MYOD1, ID1, POLR3F, LMX1B, YBX1, DAZAP2, CIC, NR2E3, NKX2-8, IRF1, AEBP1, PCBD1, TAF6, TOP2B, HEY1, JUNB, PRP4K, XRCC5, EZH2, NCOA1, LMO1, NFIB, PBX1, TCERG1, STAT4, H1-2, L3MBTL1, EGR4, ZBTB43, FOXG1, GSC2, FOXP1, FOSB, REL, ZBTB3, FOSL1, CENPB, RORB, SAFB, HLF, RUNX1, MBD3, ZFY, ZNF407, NFIC, TIMELESS, ZNF397, DEDD2, STAT6, NRIP1, DLX2, DEK, RBM14, IKZF3, ZNF580, ATRX, IKBKB, ZNF212, WWP1, EHMT2, SIN3A, GATA4, POLR2A, BRCA2, TRIP6, SNRPB, COIL, PITX1, RBM39, FOSL2, EIF2AK2, RFXAP, ELAVL2, TRIM25, SMAD2, LHX1, SREBF1, APEX1, MECP2, DR1, TAF10, RNF4, E2F2, TAF1, GTF2A2, CSRP2, MYBL2, HDGF, UBE2K, ID2, ZNF23, LEF1, NOTCH3, ZNF70, NOTCH2, DLX5, ATF3, TBX2, PURA, ZBTB8A, FOXF2, ZNF396, ZNF446, NFKBIB, TMF1, MED27, PITX2, EWSR1, ZSCAN1, DDX5, SKIL, PBXIP1, NKX2-1, ETS2, ZNF597, PATZ1, YTHDC1, TFEB, NCOA3, TAF1C, TFDP1, PBX2, SPEN, RERE, ELL, EN2, SOX6, DDB2, SOX9, RUVBL1, SS18L1, H1-5, POLR2C, ELOC, HAND2, GABPB2, TWIST1, POU5F1, ZHX2, MCM4, HNRNPD, ETV4, NCOA6, STAT1, DDX20, DAXX, FUS, CTCF, DDB1, CNOT7, ZNF276, GTF3C5, HMG20A, ZBTB7A, THRB, BRPF1, NCOR2, TAF13, SSX1, ERCC8, ARID4A, STAT2, NR1D2, MCM3, MYB, DMTF1, TRIM24, PBX3, ZNF20, ZBTB16, SSX4, POU2F2, FOXO1, ISL1, FOXA1, PA2G4, HNRNPK, CENPK, GABPA, POLR2H, HMGN2, KMT2A, CREB3, KLF11, NR4A2, ZSCAN21, LHX3, BIN1, POU3F4, TAF1B, RORA, MED12, MAFK, HOXA9, TCF21, ZNF513, HIVEP2, DNMT1, TEAD4, POLR2F, MTA1, NRF1, TLX2, HDAC9, GTF3C1, HOXA5, PROX1, MED23, GATA1, NR4A1, MCM2, CBX4, POLR2B, CRX, BAZ1B, MRTFB, EMX2, SCAND1, NEUROG1, SMARCC2, ELF3, FXR1, AR, TEAD2, IKBKG, TAL1, MLLT1, SMARCE1, ESR2, HOXB9, ZZZ3, PDX1, POLR3D, NCOR1, TRIM21, CIITA, PNN, ARNT, TLX1, FHL5, HOXB13, TCOF1, GLI2, APBB2, HIF1A, NR1D1, HEYL, CHURC1, HOXB7, RBBP7, ABL1, HOXA7, URI1, TFCP2, HDAC5, HOXB6, GTF2F1, LMX1A, TAF15, HDAC1, MEF2B, HESX1, MAFB, AHR, SNW1, SOX13, TAF4, ATF5, PHF14, UBP1, TRIM5, HES4, MEIS1, NPAS2, ZNF408, MBD2, MSX2, GLI1, IRF2BP1, NR1H3, TLX3, TSC22D3, CNOT6L, RNF2, RNPS1, PLRG1, NONO, SUFU, TRIM28, RAI1, SNAPC2, POLR2J, RBM7, CEBPE, NFIX, HAND1, EDF1, USF1, SSX5, E2F6, REST, ZBTB48, RAD51B, SIX1, HES1, CREB3L3, SMURF2, ORC2, MAF, MBD1, MLX, PIAS4, ATM, DRAP1, RAD54B, TFAP2B, PIAS3, ESRRB, HSF1, RB1, FMR1, TAF5, GTF2A1, SAP18, UTF1, ONECUT1, CBX7, MED8, SSX3, H2BC5, SMAD5, EGR2, RBL2, POLR1E, PARP1, SMAD6, CTBP1, HOXC11, KLF2, TFEC, NR1I3, MYCN, ATF4, TRIM15, MLLT10, NR1H2, KHDRBS1, ZNF41, HCFC1, TRIM29, ESRRA, HSF2, ID3, GATA2, STAT5B, PAX5, CBFB, STAT5A, SP100, TTF2, ARID1B, TRIM22, GTF2B, PRRX1, ZNF519, EZH1, SHOX2, PAX6, H2BC3, HOXD10, PRDM1, MEOX1, MXD1, MEF2D, RBFOX2, ATF1, PKNOX1, DBP, PHF10, H2BC21, E2F3, PER3, EP300, TRRAP, SPIB, RBL1, TADA2A, PAX2, GTF3C3, ILF2, GTF2H1, XBP1, HSBP1, NR0B2, CNOT2, SNAPC4, H1-0, GTF3A, E2F5, EEF1A1, TAF9B, DTX1, CLASRP, SSRP1, HOXA3, DACH1, MAFG, RING1, PIAS2, TEAD3, BCL6, NAP1L2, ZNF10, NR1H4, MEF2A, VHL, DDIT3, RFX2, USF2, PRDM4, GTF2F2, GFI1B, NHLH1, HMG20B, FOXP2, MDM4, HNF4A, TBL1X, MED17, NR5A2, WT1, CHAF1A, CRY1, DNMT3A, ISL2, ZBTB1, HOXC9, MCM6, ANKRD2, ERCC3, RFX1, COPS2, BATF, NFATC1, TP73, GTF2E2, GATA3, E2F4, TAF12, MED1, CDX1, SMAD4, CEBPG, TFE3, CNOT3, BCL3, PER1, ZNF174, RXRG, TCF3, NKX2-5, ZSCAN4, CRABP2, ALYREF, MYF6, SNAPC1, TP53, MCM5, UBTF, PML, MED4, ELF5, NAP1L4, AATF, ZBTB25, UPF1, HOXB1, ELOA, PDLIM1, PHOX2A, TFCP2L1, POLR2K, HOXD9, MECOM, IRF3, CHD1, ZNF197, ZNF200, HDAC4, IRF4, FOXA2, ZNF273, HIC1, HIRA, MED31, SUZ12, ATF6B, MTA2, SOX10, TCF4, ZSCAN32, PARN, KLF9, ZKSCAN7, NELFA, HNRNPAB, ZHX3, ZKSCAN5, LHX2, ZNF263, SMARCA1, PCGF2, HOXD11, EIF5B, EN1, TNFAIP3, ALX4, CDC5L, ZEB1, SIX6, ZHX1, CBFA2T2, FOXH1, MLLT3, ETS1, FXR2, ING2, BRCA1, ZNF33A, APBB1, SAP30, CNOT6, NCOA5, SMAD9, FOS, VDR, MYBBP1A, RXRA, NR0B1, TLE2, APC, THRA, NCOA2, NRL, SOX2, KAT7, PBRM1, RARA, NELFCD, ERCC6, HDAC3, TAL2, KLF10, ELF1, ZNF512B, CREBBP, SMAD1, YY1, RFX3, ERCC2, TAF11, HIPK2, HMGA2, BMAL1, TOX4, TBX21, POLR2E, MYOCD, LYL1, MED30, SOX5, ZNF219, GTF3C4, NR3C2, TOB1, ID4, TFAP2C, PCBD2, PROP1, MNT, CREM, TCF7, NEUROD1, DENND4A, NOTCH4, HTATIP2, ASCC3, GTF3C2, HIF1AN, MLLT6, RFXANK, E4F1, SRSF1, SMAD3, RBMX, ELOB, NCOA4, HMGA1, MITF, ZNF24, PDLIM4, RARB, HTATSF1, HMGXB4, FOXM1, SMARCC1, ZFP64, ING1, NR1I2, ETV3, BHLHE40, BARD1, BRD1, LDB2, RUNX3, NKX2-2, HMGN1, MAFF, IRF9, POLR2D, BHLHA15, HOXA11, SP110, ASH2L, HNF1A, ZNF451, POLR1H, BACH1, TLE5, BRF1, ZNF226, TFAP2A, SP3, SUPT4H1, ZNF175, MSX1, ZNF277, RARG, ZNF232, NFX1, STAT3, SFPQ, SUPT5H, BTG2, BLZF1, KDM2A, GLI3, NMI, MCM7, FCMR, LMO4, TRIM31, BTF3, ELF4, POU3F1, KLF5, ZBTB14, HOXD12, JUN, CEBPB, TRIP13, PAX3

Column: supp_gkr1252_nar-01702-n-2011-File008.xlsx-D-Unnamed_1
Caption: Supplementary Data
Genes (1153): CREM, NIFK, POU3F2, MAFB, BARX2, HMGN2, TFE3, NKX2-1, MYOCD, SIN3B, YBX1, SNAI1, TADA2A, BRPF1, NR1H2, SP2, GTF2E2, ZNF440, PBX1, RAX, LMO1, ANKRD22, SND1, GMEB2, ETV5, GTF2H2, MYCBP, SPZ1, LHX4, TRIP4, MBD2, MYOG, CITED2, DAXX, GATA3, FOXD3, ZNF398, ZNF557, POLR2G, GATA2, VGLL2, TSC22D3, L3MBTL3, ABTB1, GTF2H4, NR1H3, PIAS4, EAF1, APC, THRB, SRSF2, EZH2, HNRNPAB, ESR1, NOTCH3, HIC1, ZFPM2, SMAD1, EYA3, SRSF10, ZBTB21, ZNF92, FBXL19, SMAD7, TBX2, HMG20A, HR, ZSCAN9, TBX19, ZHX1, CREBBP, CREG1, FCMR, SUPT3H, ZNF263, ZNF384, YEATS4, HAX1, DDX5, UBP1, MCM6, DDIT3, ZDHHC2, LDB2, SIX1, GTF3C5, SCAND1, VSX2, ELF2, SRSF9, PAPOLG, CBFB, TLX3, LMO3, HOXB1, GTF2H3, ZBTB16, GTF2E1, MAF, MXD1, VGLL1, CLASRP, GLI2, CNOT7, PRRX2, LHX2, NFATC2, MYF5, ARID3B, ZNF350, POU4F1, SIRT2, NHLH1, MAZ, RAD51B, MED21, TFEB, SIX3, NR2F6, PIR, GTF2A1, RFX5, POLR3C, ZNF76, C1D, CUX1, MED17, PKNOX1, ELF3, CBFA2T3, ZBTB2, FUS, PAX6, POLR3E, TAL1, NCOA2, RFX3, NFE2L1, PER1, STAT5B, SOX3, IRF7, BCL11B, TOB1, HDAC10, CEBPA, UPF1, TAF11, PSIP1, IRF1, ZNF8, SMARCD1, ASCL1, TWIST2, ZBTB1, PITX2, ARID1B, ELK1, ELOA2, RBL1, HELZ2, POLR1C, BCL3, RSF1, ASCL3, NCOA5, HMG20B, HMGN4, HMGA1, TLE1, GTF3C2, ZSCAN1, TFDP2, WT1, CBFA2T2, ORC2, TBX21, ANKZF1, CITED4, ISL2, GATAD1, ELOA, DTX1, MSX1, CBX6, POU3F4, EHMT2, MEF2B, PER2, SNRPD1, BATF, SMAD6, OLIG2, RAD51, TAF12, HOXB9, ATF4, NFKB2, TP53, HOXA9, USF2, TBX3, ARID4A, JUNB, MECOM, TADA3, SP3, SSX4, TCEAL1, ZNF41, HDAC3, MED30, SUB1, DNMT3L, SKI, SUV39H2, ZNF382, PTF1A, GFI1B, TRIM29, HOXB3, NFIC, SNAPC5, ZHX3, PARP1, CNOT2, ZNF567, NPAS2, TCF3, RELB, NFAT5, ZNF675, DDB1, IRF2BP1, HIF1A, BRCA2, SMARCA4, CREB3, ZNF490, ZNF417, XAB2, MDM4, NR1I2, MXD3, ZNF24, ESRRA, E2F1, TTF2, PLAG1, TAF4, MNT, MAFK, ISL1, IRF9, PBX3, CEBPD, ASH2L, H1-10, BHLHE40, HDAC9, HOXB13, FOXP3, DENND4A, ING1, ZNF587, CTCF, SPIB, RXRG, EHMT1, ETS1, MRTFA, RBL2, HOXA11, CREB1, ZRANB2, POU3F1, GFI1, ZNF423, RORA, LDB1, MTF2, STAT6, ZNF74, BCL6, ECD, PQBP1, TAF1C, MNDA, SRF, TRIM33, BLZF1, PWP1, PTTG1, MED15, RXRB, DNMT1, TAX1BP3, GTF2F1, RFC1, ANKEF1, HDAC2, ZNF451, KDM2A, HOXB6, NMI, RLIM, ING2, TMF1, STAT5A, TRIP11, TAF5, NR2F1, ZNF383, TOE1, ZMYND11, PRDM1, HDAC8, TCF12, SMARCD3, ASCC2, NR5A2, DEAF1, HSBP1, ASCC1, PURA, HOXD4, ERG, GMEB1, HDAC1, HNRNPK, MZF1, ZNF653, ZNF655, JUN, TLE2, JARID2, HEY2, BMAL1, TSC22D1, TAF15, UBTF, BDP1, SREBF1, MED13, ZNF639, POU2F2, GTF2IRD1, SERTAD1, OTX2, SALL1, SIRT1, PBRM1, NKRF, ATF6, SOX1, RELA, ZNF35, NCOR1, E2F8, SMAD5, RFX4, PHF12, UTF1, CBX7, TOP2B, POLR2L, ZNF714, GATA6, LMO2, CAVIN1, BRD7, ZNF208, NFYC, BTG2, NOTCH2, FOSL1, IKBKB, ZIC1, BMAL2, TONSL, HSF2, ZNF593, RREB1, ETS2, EMX1, NAB1, SSBP2, RHOXF1, MYB, KLF4, PDX1, COPS2, CEBPG, NFKBIB, SOX5, SF1, TFEC, SPEN, MED1, BCL11A, ATF7IP, MTA1, ZEB1, SFPQ, NR2F2, DPF2, ZNF510, PHTF1, NDN, BCL6B, PKNOX2, TAF6, LHX3, SSB, ERCC6, ZBTB3, HIF3A, PDCD11, NR2E3, THAP7, NR1H4, ZFP2, RARB, STAT1, CENPK, ZBTB7B, CREB3L1, NOTCH4, KHDRBS2, VDR, NFE2L2, HSF2BP, ZNF580, CTDP1, GTF2F2, FOXM1, PRDM14, NR3C2, FXR2, SKIL, PHF1, MYCL, RBM39, TAF9, ZNF471, MED23, PRP4K, TAF1A, SOX6, TGIF2LY, CALCOCO1, PRDM4, ELF4, ZNF165, SMARCC2, TAF10, PPARGC1B, PIAS3, GTF2H1, DMRTC2, SP110, YAF2, HOXC11, HDAC5, ZNF638, ATM, ZBTB11, CNOT3, MED14, BARHL1, SRRM1, GATAD2B, SIM2, EPC1, NFATC1, CIC, SAFB2, ID1, NELFB, TAF7, POLR1H, HEXIM1, POLR1D, ID3, EWSR1, RBM14, CRX, HIF1AN, TRIM21, SOX7, SIN3A, CARF, MYBBP1A, MEF2D, CEBPE, PAX2, ELOB, YY1, SRY, WBP11, ZIC3, RNPS1, MYBL1, RBCK1, NFIL3, GLIS3, SMARCB1, BRCA1, ZBTB18, BAZ1B, ZNF83, ELK3, EGR1, TCF4, RUVBL1, PDLIM4, HES6, SIX2, MYCN, FOXO3, XRCC6, HTT, MLLT6, BRWD1, POLR2E, MED7, KAT6B, RFXAP, CREBZF, RFXANK, ASCC3, MED16, TRIM32, IRF4, FOXA2, ZNF597, LZTR1, MED6, NELFCD, KAT7, RFX6, PPARGC1A, SAFB, RBPJ, ZBTB7A, SOX10, SUPT5H, MCM7, ABL1, HOXA5, RARA, HDAC11, MEN1, TFPT, ILF3, ING5, MSC, PIAS2, ARNT2, RBFOX2, POLR2I, BATF3, ZNF473, ZNF335, RING1, NFYB, KLF10, POU1F1, XRCC5, FOXP1, PNRC2, DDB2, NONO, KMT2A, EIF2AK2, FOXO4, PPARA, TARDBP, IKZF3, ZNF174, SIM1, SALL2, HOXD1, SP1, ZNF397, PIAS1, BHLHE41, ZFP64, PPARG, ZEB2, TCEA2, MED8, ZNHIT3, TARBP2, TRIM31, JMY, KDM2B, POLR3F, NEUROD1, SP4, SPDEF, SOX8, PBX2, RUNX1T1, KAT2B, NFRKB, ZZZ3, PREB, KCNIP3, VENTX, SMAD2, GATA4, TEF, CNOT8, NFKB1, AATF, ZBTB22, MEIS1, NR1I3, MLX, AIP, ZNF584, L3MBTL1, TCEA1, POLR2F, TRRAP, NCOA6, HOMEZ, PHF21A, GRHL1, TLE3, ZNF512B, SSRP1, YTHDC1, LHX9, RNF2, HINFP, POLR3D, MYF6, GABPA, DBP, SUFU, POLR2K, SOX9, PAX1, ZNF107, POU2F3, PAX8, PDLIM1, CBX3, SP8, SRCAP, ZNF23, SOX2, SSBP3, CITED1, MEF2A, NAB2, MBD1, MED12, POLR2H, ZNF446, HNF1B, MLLT3, COIL, ZNF747, CHURC1, MED31, MXI1, ZNF467, SREBF2, BACH2, BTAF1, ZSCAN4, GTF3C4, ANKRA2, ASH1L, NRIP1, APBB1, ZSCAN16, SMAD9, DMRTB1, HMGA2, EP400, MAFF, SNIP1, IKZF2, KAT5, SMAD3, NR1D2, SERTAD3, SSX3, APEX1, ALX4, REXO4, TGIF2, CTNNBIP1, NR4A1, PYGO1, CHD8, COPS5, WWTR1, TWIST1, RAD54B, ERCC2, TCF7L1, NEUROG1, JMJD1C, NKX2-8, TFAP2A, SATB1, ZKSCAN7, POLR1B, GSC, HMGB2, TP53BP1, MLXIP, PNN, NEIL2, NFIX, ZDHHC7, ANKRD2, TAF1L, TGFB1I1, ING4, MEIS3, SIX5, SUPT4H1, MATR3, NAA15, SOWAHC, HDAC4, ASB12, AIRE, IFI16, EDF1, FOXA1, ALYREF, ANKS3, POLR2A, ZNF184, MBD3, NCOA1, CRABP2, FBXO7, SMARCA5, FOXP2, TRERF1, XPC, RBAK, CSRP3, HEY1, FUBP1, DEDD2, LEF1, LMX1A, AEBP2, ZNF202, MAML1, TRIM15, ZBTB33, HIRA, HOXD10, SMARCA2, TIMELESS, TRIB3, DOT1L, SSBP4, RORB, MXD4, NFATC4, PCBD2, RUVBL2, FUBP3, TAF1, SSX5, HMGN1, SNAPC3, TAF9B, BCOR, CTBP1, CRY1, UIMC1, IRF3, JDP2, HABP4, LHX1, MCM2, SMARCC1, SUGP2, RBBP7, KLF2, ID4, IRF5, SOX15, ZNF148, POLR1A, PA2G4, TBP, ETV7, TEAD1, ZNF232, ZBTB5, PATZ1, MITF, ASB9, MIS18BP1, KHDRBS1, DRAP1, GTF2A2, TCF20, ZNF436, ZNF513, POU4F2, SAP30BP, DEK, SIX6, MTA2, SOX11, RFX1, ZNF407, POLR1E, FOXO1, ZSCAN18, BRD8, ASB8, MAFA, TCF7L2, SRSF1, RUNX2, SMAD4, LCOR, MLXIPL, ZNF277, RXRA, NELFE, TRIM28, E2F4, SOX13, HLF, GABPB2, DACH1, ABT1, CEBPB, TLX1, HNRNPUL1, CHAF1A, DIP2C, ZDHHC16, FOXJ3, USF1, ZBTB8A, POLR2J, SAP18, TFAP2C, RFX2, HAND2, SS18L1, NAP1L2, SERTAD2, RBM7, DACH2, RNF4, ZNF408, JADE2, SCMH1, KLF13, SP100, ZBTB6, PAWR, GTF3C3, MCM3, DDX20, PBXIP1, PTMA, TAF5L, MRTFB, NCOR2, GTF2I, NFYA, NAP1L4, SNW1, ID2, TRIM5, NCOA3, ZNF396, SMARCE1, LMO4, HNF1A, CNOT6, OLIG3, TFAP2B, POLR2C, FOXP4, TSG101, HLTF, FOXH1, HNRNPD, KDM5B, HAND1, TIGD4, NFIA, SNRPB, NFKBIA, HES1, ZNF226, NR1D1, RBMX, PHOX2A, UBE2K, MCM4, ATF7, SAP30, IRF2, POU5F1, ZNF197, HOXC13, CXXC1, ZHX2, E2F6, STAT4, AFF1, ATF5, RB1, CSDE1, CDX2, CBX4, GLI3, MYBL2, TP63, HOXC9, FANK1, NFE2, TRIM22, TRIP13, SMURF2, EPAS1, TBL1X, NFE2L3, HDAC7, PGR, ATF6B, NFKBIZ, GTF3C1, BRIP1, PAX3, CELF3, PPARD, PER3, RBBP4, ZNF502, PCGF2, ZBTB17, ONECUT1, HIPK2, ZNF556, HOXB7, AR, NR3C1, GATA1, BIN1, CTR9, RYBP, GCM1, IKBKG, ANKRD53, TRIM24, CTNNB1, ZNF250, ARNT, MCM8, NR2C2, YBX3, ZBTB9, PAX9, TFCP2L1, REST, ZNF592, KLF12, TP73, TFCP2, MLLT10, RUNX1, CEBPZ, ATF1, H2BC21, ZBTB45, NRL, TBX5, PLAGL1, MAX, STAT2, ARID4B, PROP1, HOXB4, MAFG, MSX2, AFF4, PAPOLA, HBP1, FXR1, ZFP36, L3MBTL2, NR0B2, PITX1, TRIP6, HCFC1, FHL2, ZIC2, THRA, JUND, TRIM25, POU2AF1, NR5A1, CREB3L3, GTF2B, SUPT16H, EEF1A1, SNAPC1, RARG, NRBF2, HNF4A, CNOT6L, HOXD9, AHR, FHL5, NME2, BAZ1A, FOS, MEF2C, URI1, GATAD2A, NPM1, ATF2, SOX17, ELL, KHSRP, EP300, TNFAIP3, ERCC3, HESX1, ETV1, ZNF496, HEYL, ZNF251, HSF1, MMS19, NKX2-3, MAML3, LYL1, HES4, PRDM2, IKZF1, MYT1L, ZFPM1, MBD3L1, MCM5, PCGF6, ETV6, H2BC15, ESR2, ZNF581, CENPB, E2F5, CBX8, DEDD, REL, TOPORS, SIX4, KLF16, SUZ12, PROX1, SMYD1, PCBD1, BHLHA15, XBP1, ETV4, CREB5, SRSF3, IRX4, VHL, POLR2B, DNMT3A, DAZAP2, TAF13, DDX54, TBPL1, TAF6L, NR2C1, KAT6A, RAI1, ZNF410, NR4A3, ATF3, BARD1, HNF4G, SNAPC4, ZSCAN32, HOXD3, HDX, PLRG1, POLR3A, POLR2D, HSF4, GATA5, ZSCAN31, TRPS1, HOXB2, TCERG1, KLF11, TAF1B, FOXS1, ZMYM2, TAL2, TFDP1, WWP1, KLF1, ZBTB32, MYOD1, HTATSF1, JADE1, TSC22D4, PRRX1, HOXA10, RNF14, ZBTB20, PAX5, POU2F1, EED, FLI1, EBF1, NCOA4, DMAP1, NSD1, NEUROG2, ZBTB25, SMARCD2, ARID1A, SPI1, DUX4, ZNF33A, ZNF195, NFATC3, MEIS2, SATB2, TCF21, IRF6, MYC, PML, STAT3, HOXC4, PHB2, CLOCK
